Source: Rummagene, which extracts columns of genes from supplementary tables. Genes are given as human symbols even where the study used another organism, and not in the table's order.

Genes (7): ACTB, GAPDH, H3-3A, RPS9, TBP, UBB, VPS4A
Column: pone.0200466.s005.docx-0-Unnamed_0
Caption: **S5 Table**  Stability values for studied reference genes and best combination of genes for different tissues as calculated by NormFinder.(DOCX)  Click here for additional data file

Genes (13): CCN2, IGF1, IGF1R, IGF2, IGF2R, IGFBP1, IGFBP2, IGFBP3, IGFBP4, IGFBP5, IGFBP6, IGFBP7, INSR
Column: pone.0200466.s007.docx-0-Unnamed_1; pone.0200466.s008.docx-0-Unnamed_1; pone.0200466.s006.docx-0-Unnamed_1
Caption: Fig 2 and S6 and **S7**  Comparison of changes in gene expression in the bovine IGF system between Day 153 fetal and 12–14 month juvenile stages.(DOCX)  Click here for additional data file

Paper: PMC6042742
